Paper: PMC7076845
Source: Rummagene, which extracts columns of genes from supplementary tables. Genes are given as human symbols even where the study used another organism, and not in the table's order.

Column: 12906_2020_Article_2853.nxml--Targets_name
Caption: DisGeNet, OMIM and TTD database, which uploaded to the Cytoscape for network mapping (Fig. **2**)  Topological information of 8 potential core targetsTNFTLR4NFKB1LY96FGASERPINE1FGGF3
Genes (8): TNF, LY96, TLR4, NFKB1, F3, FGA, FGG, SERPINE1
